Paper: PMC11129501
Source: Rummagene, which extracts columns of genes from supplementary tables. Genes are given as human symbols even where the study used another organism, and not in the table's order.

Column: 12877_2024_Article_5041.nxml-Table_2-Unnamed_0
Genes (9): SLC25A5, CD4, F3, F8, C3, C4A, SLC10A4, F7, CD1A
